Gene lists read by software from the paper's tables and supplementary files (Rummagene). Names were converted to human gene symbols, whatever the organism studied; row order is not kept.

Genes (63): CHMP4B, NHS, BFSP2, IARS2, MAF, GFER, CRYGB, PITX3, FYCO1, PANK4, DNMBP, DKC1, CRYBB1, LEMD2, CRYBB3, CRYGS, EYA1, GALK1, UNC45B, NACC1, GEMIN4, MBTPS1, INTS1, GJA8, RDH11, CRYBA1, SLC16A12, PSMC3, FOXE3, CRYGD, TRPM3, BFSP1, ABHD12, LSS, SIPA1L3, CRYBB2, CRYBA4, OPA3, HSF4, GCNT2, MSMO1, LIM2, TDRD7, INPP5K, CRYAA, GJA3, CRYGC, ARL2, CRYBA2, AGK, VIM, CRYAB, FTL, MIP, WFS1, JAM3, FAR1, KCNA4, P3H2, NOP10, MED27, EPHA2, CTDP1
Column: MGG3-14-e70313-s001.xlsx-Cataract-related_genes-Unnamed_1

Paper: PMC13633426
